Gene lists read by software from the paper's tables and supplementary files (Rummagene). Names were converted to human gene symbols, whatever the organism studied; row order is not kept.

Genes (15): PIK3R5, LARGE1, PDK2, RBM47, EIF2AK3, USP53, ABCD2, VOPP1, FURIN, MTMR14, LGALSL, HMOX1, TP63, DDR2, MEF2D
Column: 1471-2164-15-292.nxml--mRNA
Caption: the discovery samples. Notably, the single SNP-miR-gene relationship (namely, rs11138019 genotype, miR-30d expression, and ABCD**2**)  The pyramid analysis results for carboplatin in HapMap YRI samplesABCD2DDR2ECOPEIF2AK3HMOX1HSPC159LARGEPDK2PIK3R5RBM47USP53MEF2DFURINMTMR14TP63

Paper: PMC3996490
